Paper: PMC11724862
Gene lists read by software from the paper's tables and supplementary files (Rummagene). Names were converted to human gene symbols, whatever the organism studied; row order is not kept.

Column: 41538_2025_369_MOESM2_ESM.pdf-4-PLAT
Genes (11): IFNG, IL1A, GSTP1, ALOX5, NQO1, MPO, AHR, NFE2L2, PARP1, INSR, PTEN
